Paper: PMC10179734
Gene lists read by software from the paper's tables and supplementary files (Rummagene). Names were converted to human gene symbols, whatever the organism studied; row order is not kept.

Column: materials-16-03332.nxml--Pore_Identification_Code
Caption: surface topography for the compositions S360, S414, S54/20, S54/40 and S54/60, aged 480 days. **Table 8**  Pore size was measured on the studied samples from the compositions S360, S414, S54/20, S54/40, and S54/60C1C2C3C4C5C6
Genes (5): C2 C3 C4A C5 C6
